Paper: PMC11016722
Gene lists read by software from the paper's tables and supplementary files (Rummagene). Names were converted to human gene symbols, whatever the organism studied; row order is not kept.

Column: mmc1.xlsx-Table_S1-DS1-MCFS
Genes (20): DYNLT4, GULP1, H2AB3, HOXC12, JAK3, KCNC1, KRTAP4-5, LASP1, LYZL1, OAF, OR2W1, OR4A16, OR6B2, PRAMEF14, RD3, SLC38A9, TAAR9, TRIM6, TRIP4, ZNF705G

Column: mmc1.xlsx-Table_S1-DS1-Boruta
Genes (20): BFSP2, CAMKV, DYNLT4, GSTCD, GULP1, IRX5, JAK3, KCNC1, LASP1, LRRC74B, MAGED2, MUC5AC, OAF, OR4A16, OR6B2, PRAMEF14, RD3, TRAM1L1, TRIP4, ZNF705G

Column: mmc1.xlsx-Table_S1-DS1-mRMR
Genes (20): BBS4, BEX3, FAF1, GSTCD, GULP1, HRH2, ITIH5, KLHL34, MIOX, MPZL3, NAAA, OAF, PAPSS1, PEX6, SELL, SFRP1, SPATA20, TRAM1L1, ZSCAN1, ZSWIM5

Column: mmc1.xlsx-Table_S1-DS1-lightGBM
Genes (20): ASTL, BFSP2, BPIFA2, DYNLT4, EFHC2, GSTCD, GULP1, HOXC12, HRH2, IL17RA, JAK3, LASP1, MAGED2, MPV17L2, NTF4, RD3, TJP2, TMEM132C, TRIP4, UBE3D

Column: mmc1.xlsx-Table_S2-DS2-MCFS
Genes (20): BATF, BRI3, C3AR1, C5AR1, CD86, CDH11, DPEP2, FGL2, KCTD1, LRRC25, MSR1, PILRA, PKIB, S100A9, SIGLEC9, SLC11A1, SYTL3, TYROBP, VMO1, VNN2

Column: mmc1.xlsx-Table_S2-DS2-Boruta
Genes (20): BRI3, C5AR1, CDH11, DPEP2, FGL2, KCTD1, LRRC25, MPEG1, MSR1, PEX19, PILRA, PKIB, S100A9, SIGLEC9, SLC11A1, STK4, SYTL3, VMO1, VNN2, ZNF438

Column: mmc1.xlsx-Table_S2-DS2-mRMR
Genes (20): BRI3, CD86, CLEC5A, CTSH, FES, FGL2, IRF5, LITAF, MERTK, MSR1, PKIB, PLD4, RNASE3, SIGLEC9, SLC11A1, SLC2A9, SYTL3, VMO1, VNN2, ZNF438

Column: mmc1.xlsx-Table_S2-DS2-lightGBM
Genes (20): ARL11, C1QB, CHCHD7, CLC, ENPEP, GPR171, KCNJ5, KCTD1, MIX23, MPEG1, MSR1, NSUN5, OR4K15, PEX19, POGK, PPP1R11, SIGLEC9, STK4, SYTL3, VMO1

Column: mmc1.xlsx-Table_S3-DS3-MCFS
Genes (20): ADCY10, ASS1, CCDC174, CCNG1, CDC42BPB, CDH3, EIF1AX, HABP4, IQCF6, LRRIQ3, MIOX, MYO9A, PANX1, PEX16, RAB5C, SPC24, TAX1BP1, TNNC2, ZNF157, ZNF492

Column: mmc1.xlsx-Table_S3-DS3-Boruta
Genes (20): ADCY10, ASS1, AZU1, CDC42BPB, CDH3, EIF1AX, HABP4, HOXA1, HYCC1, LRRIQ3, MYO9A, PANX1, PLOD2, PPP1R3A, RAB5C, RRP36, SOAT2, TNNC2, ZNF157, ZNF492

Column: mmc1.xlsx-Table_S3-DS3-mRMR
Genes (20): ALPP, CDYL2, EFS, EPHX4, FANCC, HOMER1, HOXA1, HSPH1, HYCC1, LIPA, PANX1, PEX39, PLOD2, PSMB6, RASGEF1C, RPS4X, RRP36, SPC24, TAX1BP1, ZNF157

Column: mmc1.xlsx-Table_S3-DS3-lightGBM
Genes (20): ADCY10, ASS1, BMPR1B, CCDC174, CCNG1, CD160, CDH3, FAM228A, FBXO45, HSPH1, MIOX, PEX16, PRDX1, RAB5C, RRP36, TCAP, TNNC2, TUNAR, ZNF157, ZNF492

Column: mmc1.xlsx-Table_S4-Symbol
Genes (99): ACKR1, ANKRD33, APCS, APOBEC4, ARHGAP8, ASTL, AVPR1B, BBS4, BFSP2, BLTP1, CALML3, CAMKV, CAPZA3, CCDC126, CCDC197, CCNYL1, CD320, CSDC2, CTSO, CXCL5, CYP2C19, DACH2, DMRTC1, DOCK8, DRD5, DVL1, DYNLT4, EFHC2, ELOVL5, EXOSC2, FAM221B, FIP1L1, GDF3, GIT2, GLB1L, GPR155, GRXCR1, GSTCD, GULP1, H2AB3, HOXC12, HRH2, HSFY1, IFNA16, IRX5, JAK3, KCNC1, KCNU1, KRTAP10-5, KRTAP4-5, LASP1, LRRC74B, LYZL1, MAGED1, MAGED2, MAP7D1, MEGF10, MEIS3, METTL25B, MME, MUC5AC, MYO19, NTF4, NUDT10, OAF, OPN4, OR10A6, OR10K2, OR2B11, OR2W1, OR4A16, OR4C46, OR51L1, OR6B2, OSTC, OTOL1, PHF21B, PKIB, PRAMEF14, RD3, SCN4A, SERPING1, SGPP1, SLC38A9, SPATA20, SPATA21, SPMAP1, TAAR9, TAS2R7, TASOR2, TMEM182, TRAM1L1, TRIL, TRIM6, TRIP4, TYW3, UGT1A8, ZIM3, ZNF705G

Column: mmc1.xlsx-Table_S5-Symbol
Genes (100): ABCG5, ACKR1, ADPGK, AGRP, ANKRD33, APOBEC4, ARHGAP8, ASTL, AVPR1B, BBS4, BCL2L13, BEX3, BFSP2, C10orf71, CAMKV, CCDC197, CCNG1, CD320, CD79A, CSDC2, DAPP1, DOC2A, DOCK8, DYNLT4, EIF4E3, ELOVL5, ENHO, EPPIN, FAAP24, FAF1, GDF3, GIT2, GLB1L, GNRH2, GPR155, GRXCR1, GSTCD, GULP1, H2AB3, H2BC10, HMGCR, HMSD, HOXC12, HRH2, IGF2, IRX5, JAK3, KCNC1, KCNU1, KLHL34, LAP3, LASP1, LRRC74B, LYZL1, MAGED1, MAGED2, MAP7D1, MEGF10, MEIS3, METTL25B, MPV17L2, MPZL3, MUC5AC, MYO19, NABP1, NOM1, NUDT10, OAF, OPN4, OR10K2, OR4A16, OR4M1, OR6B2, PAPSS1, PRAMEF14, PRKAG3, RD3, SCN4A, SELL, SLC13A1, SLC30A10, SLC38A9, SLC41A3, SMIM5, SPATA20, SPMAP1, TAAR9, TASOR2, TJP2, TMEM132C, TNFRSF21, TRAM1L1, TRIM6, TRIP4, UBE2Z, VPREB1, WNT3, ZNF391, ZNF705G, ZNF730

Column: mmc1.xlsx-Table_S6-Symbol
Genes (97): ACSL3, ADH5, ATP6V0E1, B3GAT3, BBS4, BEX3, CCDC197, CCDC68, CCNG2, CD79A, CHN2, CIMIP2B, CLDN23, CYP2R1, DECR1, DYNLT4, ELOVL5, EPPIN, FAF1, GALNT2, GLB1L, GPR155, GSTCD, GUF1, GULP1, H2AB3, HOXC12, HRH2, IGF2, IL17RA, INTS12, ISCA2, ITIH5, JAK3, KCNIP3, KCNMB1, KLHL34, LASP1, LRRC20, LRRC45, LSMEM2, MAGED2, MAP7D1, MEIS3, MIOX, MITF, MPZL3, MSRB3, NAAA, NABP1, NCDN, NSUN4, NUDT10, OAF, OPN4, OR1F1, OR51L1, OSTC, PAPSS1, PEX6, PGBD2, PKIB, PLCXD1, PLEKHG3, PRPF38A, RCN1, REEP1, RNF185, SELL, SFRP1, SGCA, SH3BP4, SLC27A5, SLC35F5, SLC35G2, SLC41A3, SLC45A4, SPAG8, SPATA20, SYNGAP1, SYT11, TAGLN, TFDP1, TMC7, TMEM131L, TMEM182, TP53, TRAM1L1, TRIM6, UBE2Z, UBE3D, WNT16, YIPF5, ZNF391, ZNF652, ZSCAN1, ZSWIM5

Column: mmc1.xlsx-Table_S7-Symbol
Genes (98): ACKR4, ACOT7, ADAMTS17, ADPGK, ANXA2R, ASB9, ASTL, BEX3, BFSP2, BPIFA2, BSND, CCDC136, CD8A, CIMIP4, CMTR2, CRHR2, CSF3, CTRB1, CXCL17, DAND5, DCLRE1B, DCST1, DPPA2, DUSP1, DYNLT4, EBF4, EFHC2, EPPIN, ERC2, EXOSC2, FAF1, FAM209B, GDF3, GPRIN2, GSTCD, GULP1, HMCN2, HOXC12, HP, HRH2, HTR1E, IGF2, IL17RA, ITIH3, IZUMO3, IZUMO4, JAK3, KCNA2, KCNMB1, KLHL28, LASP1, LRRC20, LRRC74B, MAGED2, MAT1A, MEIS3, MPV17L2, MUC5AC, NSUN4, NTF4, NUDT13, NUTM2A, OR4A16, OR4E1, OR6B2, OSTM1, OVOL3, PARM1, PCED1B, PCNA, PRAMEF14, RAB3C, RD3, RFC2, RPL8, SCNN1B, SELL, SLC16A5, SLC22A17, SLC38A9, SLC41A3, SLC49A3, SMYD2, TECPR2, TJP2, TMEM132C, TMEM169, TNFRSF21, TRAM1L1, TRIP4, TTC39A, TTLL3, TTR, UBE3D, ULBP2, WFDC6, ZBED1, ZNF488

Column: mmc1.xlsx-Table_S8-Symbol
Genes (96): AFF1, ARHGAP30, ATP6V1E1, BATF, BIN2, BRI3, C1QA, C1QB, C1QC, C2, C3AR1, C5AR1, CD14, CD163, CD300A, CD37, CD48, CD53, CD74, CD86, CDCP1, CDH11, CTSS, CXCL16, DNAI2, DPEP2, FCER1G, FCGR2A, FGL2, FTL, GCNT2, GRB2, GSTO1, HAVCR2, HCLS1, HCST, HDHD2, HK3, HOXC4, HPS5, IL10RA, IQGAP2, IRF5, KCNK13, KCTD1, LITAF, LPXN, LRRC25, LST1, LY86, LY9, MPEG1, MPP1, MSR1, NAGK, NUCKS1, OSM, PILRA, PKIB, PLB1, PLEKHA7, POU6F1, PPM1M, PTPN6, REPS2, RNASE3, S100A8, S100A9, SAMSN1, SELL, SEMA4A, SERPINA1, SIDT1, SIGLEC9, SLC11A1, SLC15A3, SLC2A9, SP140, SPINT2, STK4, SYTL3, TCN2, TLR4, TLR8, TM6SF1, TMBIM4, TNFRSF1B, TYROBP, U2AF1L4, USP10, VAMP8, VMO1, VNN2, WAS, ZCCHC17, ZNF438

Column: mmc1.xlsx-Table_S9-Symbol
Genes (97): AAMP, ADAM28, AFF1, ARL6, ARMC6, ATP6V1E1, BATF, BCL2L1, BIN2, BRI3, BTN3A2, C1QA, C1QC, C3AR1, C5AR1, CD53, CD80, CD86, CDCP1, CDH11, CLC, CTSH, CTSS, DNAI2, DPEP2, FCER1G, FGL2, FTL, GCNT2, GSTO1, GUK1, HAVCR2, HCLS1, HCST, HDHD2, HOXC4, HPS5, IRF5, KCNK13, KCTD1, KIF23, LITAF, LRRC25, LUZP2, LY9, MAP2K7, MEA1, MIX23, MPEG1, MPP1, MRPL4, MSR1, NAGK, NNT, NSUN5, OR6F1, OSM, PAIP1, PEX19, PILRA, PKIB, PLB1, PLEKHA7, PLEKHM2, POP4, PSIP1, PTPN6, QPCTL, RBM25, RECQL, RNASE10, RNASE3, RTP2, S100A9, SAMSN1, SDHC, SIGLEC9, SLC11A1, SLC2A9, SLC31A1, SLC6A12, SP140, SPINT2, STK4, SYTL3, TAS2R5, TLR4, TMBIM4, TMEM9B, TYROBP, USP10, VMO1, VNN2, ZCCHC17, ZNF438, ZNF90, ZP1

Column: mmc1.xlsx-Table_S10-Symbol
Genes (97): ALPK3, ANXA10, APOC1, BCL2L1, BRI3, BTN3A2, C5AR1, CCDC43, CCL4L1, CD300A, CD86, CDH11, CEBPZ, CFDP1, CFHR2, CLDN8, CLEC5A, CTSH, CXCL16, DNAI2, DPEP2, DYNLT1, ENPEP, EPN1, FES, FGL2, FTL, GDNF, GPR171, GRB2, HCLS1, HOXC4, HPS5, IL1B, IQGAP2, IRF5, ITGB7, KLF11, LHFPL2, LITAF, LRRC25, LY9, MAP2K7, MERTK, MPEG1, MRPL4, MSR1, MTHFD2L, NAGK, NNT, NSUN5, OGFRL1, OLIG2, OR2M4, OR6N2, PAOX, PAPOLB, PEA15, PEX19, PFKFB2, PIK3R5, PILRA, PKD1L1, PKIB, PLB1, PLD4, PSMB9, RECQL, RNASE3, SEMA4A, SFT2D2, SH3GL1, SIDT1, SIGLEC9, SLC11A1, SLC2A9, SLC45A4, SLC4A7, SLC6A12, SNCA, SPINK7, STK4, SYT8, SYTL3, TLR4, TMEM9B, TNFRSF1B, TSEN34, U2AF1L4, UCP2, USF1, VMO1, VNN2, WAS, ZCCHC17, ZDHHC7, ZNF438

Column: mmc1.xlsx-Table_S11-Symbol
Genes (82): ABCC12, ARL11, BIN2, BTN3A2, C1QA, C1QB, CARM1, CD53, CHCHD7, CLC, CLDN8, COL5A3, CPEB4, CTSS, DNMT1, DYNC2I1, ENPEP, ETS1, EXOSC8, FGL2, GIMAP6, GNAI3, GPR171, HS3ST1, HTR2B, IGSF22, IL2RA, KCNJ5, KCTD1, KIAA1210, KLF5, LIPA, LITAF, LSM3, MAPK14, MEST, MGRN1, MIX23, MPEG1, MSR1, NKX6-1, NME3, NSUN5, OLR1, OR4K15, OR52B2, OR56A4, PADI4, PAPOLB, PEX19, PLD4, PLSCR2, POGK, PON3, PPP1R11, PPP1R3C, PSTPIP2, RAB3IL1, RIMS1, RNF6, RP2, RPAP1, SDS, SENP6, SIGLEC9, SLC2A9, SOSTDC1, SPINT2, STK4, SYTL3, TIGD4, TNFSF8, TPCN2, TPI1, TYROBP, UBE2D4, UGT1A1, USP10, VGLL1, VMO1, YIPF1, ZNF438

Column: mmc1.xlsx-Table_S12-Symbol
Genes (100): ADCY10, ADGRD1, ALPP, ARHGEF37, ASS1, AZU1, BOC, C11orf21, C6orf58, CAMSAP3, CAPNS2, CCDC174, CCNG1, CD160, CDC42BPB, CDH3, CGN, CHRAC1, COLQ, CTDSPL, CTSA, CTSB, DCTPP1, DDX4, EFEMP2, EFS, EIF1AX, EIF3K, ELAVL2, EPHX4, EVA1A, FAM228A, FAR1, FXYD4, GALR1, GGCT, GNL3L, HABP4, HEATR4, HOXA1, HOXA3, HOXC10, HSD17B1, HSPH1, HYCC1, IQCF6, KCND2, KCNMA1, KCTD13, KHNYN, KRABD1, LGI3, LIPA, LRRIQ3, MAFG, MFAP3, MIOX, MMRN1, MYH1, MYH7, MYO9A, NLGN4X, NPRL3, NT5C3A, NUP93, PANX1, PDE8A, PEX16, PHLPP2, PLOD2, PPP1R3A, PSMB6, PTEN, PTPN3, PURG, RAB29, RAB5C, RASGEF1C, RLIM, RRP36, SLC22A17, SLC4A11, SOAT2, SPC24, STARD3NL, STEAP3, TAS2R1, TAS2R40, TATDN2, TAX1BP1, TCEAL2, TNNC2, TNNI1, TTC39C, TUNAR, ZFYVE21, ZNF12, ZNF155, ZNF157, ZNF492

Column: mmc1.xlsx-Table_S13-Symbol
Genes (100): ADCY10, ADGRD1, ALPP, ARHGEF37, ASGR1, ASS1, AZU1, BMPR1B, BOC, BTG1, C2orf92, C6orf58, CAMSAP3, CCDC174, CCNG1, CD160, CDC42BPB, CDH3, CFAP418, CHRAC1, CORO2B, CTSA, CTSB, DPP10, EFEMP2, EFS, EIF1AX, EIF3K, ELAVL2, EPHX4, EVA1A, FANCC, FAR1, FHIT, FXYD4, GALR1, HABP4, HEATR4, HOXA1, HOXA3, HOXC10, HSD17B1, HSD17B10, HSPH1, HYCC1, IQCF6, IST1, KCND2, KCNMA1, KHNYN, KRABD1, LIPA, LRRIQ3, MAFG, MFAP3, MIOX, MYH1, MYH7, MYO9A, NGFR, NT5C3A, NUP93, PANX1, PEX16, PHLPP2, PLOD2, PPP1R3A, PSMB6, PTPN3, PURG, RAB29, RAB5C, RASGEF1C, RBM24, RLIM, RRP36, SCN2A, SLC16A2, SLC4A11, SOAT2, SPC24, STARD3NL, TAS2R40, TATDN2, TAX1BP1, TCEAL2, TERF2, THSD4, TNNC2, TNNT1, TOMM34, TUNAR, UFL1, WDR26, ZBTB18, ZFYVE21, ZNF12, ZNF157, ZNF469, ZNF492

Column: mmc1.xlsx-Table_S14-Symbol
Genes (100): ABCC6, ACADSB, AGAP9, ALPP, AP1G1, ARMCX6, ASGR1, ASS1, AVL9, BNIP3L, BTG1, C2orf92, C6orf58, CDC14B, CDC42BPB, CDH3, CDYL2, CFAP418, CHRNA6, CNP, COLQ, CTSA, DAD1, DNAJC7, DZIP1L, EFS, EIF1AX, EPHX4, EVA1A, FANCC, FHIT, FOXR1, FXYD4, GOPC, HIRIP3, HMBOX1, HOMER1, HOXA1, HOXC10, HSPA4, HSPH1, HTR1F, HUS1, HYCC1, KCNN4, LIPA, MARS2, MIOX, MYO9A, NFATC3, NIP7, NOX4, OBSL1, PANX1, PCDH18, PEX39, PHF2, PHLPP2, PLCL2, PLOD2, PPP2R5D, PSMB6, PTPN23, RAB29, RAB35, RAB5C, RASGEF1C, RBKS, RP9, RPL7L1, RPS4X, RRP36, SCN2A, SEC63, SKAP2, SLC22A17, SLC36A1, SLC4A11, SOAT2, SPC24, STARD3NL, STEAP3, TAS2R40, TATDN2, TAX1BP1, TBC1D8, TERF2, TFPI2, TLX1, TMEM248, TNFRSF21, TRIM13, TRPC5OS, USP9Y, XPC, YWHAG, ZNF157, ZNF469, ZNF492, ZPBP

Column: mmc1.xlsx-Table_S15-Symbol
Genes (100): ABI2, ABT1, ADCY10, ADGB, AKAP7, ALG3, ANKRD54, ASS1, ATP2A3, BCL2L10, BMPR1B, C1GALT1C1L, CCDC171, CCDC174, CCL21, CCNG1, CD160, CDC42BPB, CDH3, CFAP251, CHST12, CSRP1, CTSA, DCAF12L2, DDB2, DNASE1L3, EBLN2, EPB41L4A, EPHX4, EXT1, FAM228A, FBXO45, GADL1, GALK1, GIP, GJD3, GPATCH4, HERC5, HERPUD2, HINT3, HSD17B6, HSPH1, LRFN5, MAGEH1, MAN1A2, MAN1C1, MIOX, MPI, MRPL37, MRPS5, MYO15A, NARF, NENF, NGFR, NUSAP1, ODAPH, PEX16, POR, PRDX1, PSMB6, PSORS1C1, PTGDR, RAB12, RAB5C, RARA, RCOR3, RLN2, RPAP2, RRP36, RTN1, SFRP2, SGMS2, SKIC2, SLC20A1, SLC30A8, SLC5A3, SMG5, SVOP, SYCP1, SYNGAP1, TCAP, THRA, TMEM63A, TMSB4Y, TNNC2, TREM1, TRIM54, TRIM58, TUNAR, UBE2C, UBE2J2, USP45, VPS50, WDR36, WDR97, WFDC11, ZNF157, ZNF423, ZNF492, ZNF671
